Paper: PMC6909130
Source: Rummagene, which extracts columns of genes from supplementary tables. Genes are given as human symbols even where the study used another organism, and not in the table's order.

Column: mmc1.docx-0-Gene_symbol
Caption: Multimedia component 1
Genes (5): ARG1 FAS NOS3 ELN GUSB

Column: mmc1.docx-3-Gene_symbol
Caption: Multimedia component 1
Genes (36): TMEM259 CDKN2B ADGRE5 ATP2A3 CPVL NEXN ASAH1 DBI SCD LPCAT1 KLHDC8B ME3 FAS ELN TBPL1 IL18R1 CTDSP1 P2RX1 TMED1 NNMT NRBP2 KDM6B CHD3 NBPF26 ELAPOR1 LOX DYRK1A SYPL1 RABGAP1L KMT2B SNF8 DPH3 PDSS2 RPS13 XPO6 EIF2S2
